Source: Rummagene, which extracts columns of genes from supplementary tables. Genes are given as human symbols even where the study used another organism, and not in the table's order.

Genes (5): BAZ2B KDM3B KDM4D RIOX2 TPH2
Column: d-72-00629.nxml--Protein
Caption: was determined for each sample by measuring that of their mother liquor (Table 2 **▸**)  Relative humidity of crystallization mother liquorJMJD1BBAZ2BTudorJMJD2DMINA53PHIP(2)TPH2Proteinase KGlucose isomerase

Paper: PMC4854313
